Paper: PMC5269722
Source: Rummagene, which extracts columns of genes from supplementary tables. Genes are given as human symbols even where the study used another organism, and not in the table's order.

Column: srep41544-s6.xls-File_S7-ENSG00000006114
Caption: Supplementary Dataset 5
Genes (22): ACTB, ANKRD18A, BBX, BCL2, BCL7A, CDH1, DDX3X, FCF1, HPSE2, KCNN3, KDM6A, MYC, MYO5B, NFE2L2, PBRM1, PIK3CA, SGK1, SNX8, SOCS1, TP53, ZNF605, ZNF624

Column: srep41544-s10.xls-File_S15-ENSG00000002834
Caption: Supplementary Dataset 9
Genes (537): A1BG, ABL1, ABL2, ACSL3, ACSL6, ACVR1, AFDN, AFF1, AFF3, AFF4, AKAP9, AKT1, AKT2, ALDH2, ALK, AMER1, APC, AR, ARHGAP26, ARHGEF12, ARID1A, ARID1B, ARID2, ARNT, ASPSCR1, ASXL1, ATF1, ATIC, ATM, ATP1A1, ATP2B3, ATR, AXIN1, AXIN2, BAP1, BCAR3, BCL10, BCL11A, BCL11B, BCL2, BCL3, BCL6, BCL7A, BCL9, BCOR, BCR, BIRC3, BLM, BMPR1A, BRAF, BRCA1, BRCA2, BRD3, BRD4, BRIP1, BTG1, BUB1B, CACNA1D, CALR, CAMTA1, CANT1, CARD11, CARS1, CASP8, CBFA2T3, CBFB, CBL, CBLB, CBLC, CCDC6, CCNB1IP1, CCND1, CCND2, CCND3, CCNE1, CD274, CD74, CD79A, CD79B, CDC73, CDH1, CDH11, CDK12, CDK4, CDK6, CDKN1B, CDKN2A, CDKN2C, CDX2, CEP43, CEP89, CHCHD7, CHD4, CHEK2, CHN1, CIC, CIITA, CLIP1, CLP1, CLTC, CLTCL1, CNBP, CNOT3, CNTRL, COL1A1, COL2A1, COX6C, CREB1, CREB3L1, CREB3L2, CREBBP, CRLF2, CRTC1, CRTC3, CSF3R, CTCF, CTNNB1, CXCR4, CYLD, DCTN1, DDB2, DDIT3, DDX10, DDX5, DDX6, DEK, DICER1, DNAJB1, DNM2, DNMT3A, EBF1, ECT2L, EGFR, EIF3E, EIF4A2, ELF4, ELK4, ELL, ELN, EML4, EP300, EPS15, ERBB2, ERBB3, ERBB4, ERC1, ERCC2, ERCC3, ERCC4, ERCC5, ESR1, ETNK1, ETV1, ETV4, ETV5, ETV6, EWSR1, EXT1, EXT2, EZH2, EZR, FANCA, FANCC, FANCD2, FANCE, FANCF, FANCG, FAS, FAT4, FBXO11, FBXW7, FCGR2B, FCRL4, FEV, FGFR1, FGFR2, FGFR3, FGFR4, FH, FHIT, FIP1L1, FLCN, FLI1, FLT3, FLT4, FOXA1, FOXL2, FOXO1, FOXO3, FOXO4, FOXP1, FSTL3, FUBP1, FUS, GAS7, GATA1, GATA2, GATA3, GMPS, GNA11, GNAQ, GNAS, GOLGA5, GOPC, GPC3, GPHN, GRIN2A, H3-3A, H3-3B, HERPUD1, HEY1, HIF1A, HIP1, HLA-A, HLF, HMGA1, HMGA2, HNF1A, HNRNPA2B1, HOOK3, HOXA11, HOXA13, HOXA9, HOXC11, HOXC13, HOXD11, HRAS, HSP90AA1, HSP90AB1, IDH1, IDH2, IKBKB, IKZF1, IL2, IL21R, IL6ST, IL7R, IRF4, ITK, JAK1, JAK2, JAK3, JAZF1, JUN, KAT6B, KCNJ5, KDM5A, KDM5C, KDM6A, KDR, KDSR, KIAA1549, KIF5B, KIT, KLF4, KLF6, KLK2, KMT2A, KMT2C, KMT2D, KNL1, KTN1, LCK, LCP1, LEF1, LHFPL6, LIFR, LMNA, LMO1, LMO2, LPP, LRIG3, LYL1, LZTR1, MAF, MAFB, MALT1, MAML2, MAP2K1, MAP2K2, MAP2K4, MAP3K1, MAP3K13, MAX, MDM2, MDM4, MECOM, MEN1, MET, MITF, MLF1, MLH1, MLLT1, MLLT10, MLLT11, MLLT3, MN1, MNX1, MPL, MRTFA, MSH2, MSH6, MSI2, MSN, MTCP1, MTOR, MUC1, MUTYH, MYB, MYC, MYCL, MYCN, MYH11, MYH9, MYO5A, MYOD1, NAB2, NACA, NBN, NCKIPSD, NCOA1, NCOA2, NCOR1, NCOR2, NDRG1, NF1, NF2, NFATC2, NFE2L2, NFIB, NFKB2, NFKBIE, NIN, NKX2-1, NONO, NOTCH1, NOTCH2, NPM1, NR4A3, NRAS, NRG1, NSD1, NSD3, NT5C2, NTRK1, NTRK3, NUMA1, NUP214, NUP98, NUTM1, NUTM2A, OLIG2, OMD, P2RY8, PAFAH1B2, PALB2, PATZ1, PAX3, PAX5, PAX7, PAX8, PCM1, PCSK7, PDCD1LG2, PDE4DIP, PDGFB, PDGFRA, PDGFRB, PER1, PHF6, PICALM, PIK3CA, PIK3R1, PIM1, PLAG1, PLCG1, PML, PMS1, PMS2, POLE, POT1, POU2AF1, PPARG, PPFIBP1, PPP2R1A, PPP6C, PRCC, PRDM1, PRDM16, PRF1, PRKACA, PRKAR1A, PRRX1, PSIP1, PTEN, PTK6, PTPN11, PTPN13, PTPRB, PTPRC, PTPRK, PWWP2A, RABEP1, RAC1, RAD21, RAD51B, RAF1, RALGDS, RANBP17, RANBP2, RAP1GDS1, RARA, RB1, RBM10, RBM15, RECQL4, REL, RET, RHOA, RHOH, RMI2, RNF213, ROS1, RPL10, RPL5, RPN1, RSPO2, RSPO3, RUNX1, RUNX1T1, SBDS, SDC4, SDHA, SDHAF2, SDHB, SDHC, SDHD, SEPTIN5, SEPTIN6, SEPTIN9, SET, SETBP1, SETD2, SF3B1, SFPQ, SH2B3, SH3GL1, SHTN1, SLC34A2, SLC45A3, SMAD2, SMAD3, SMARCA4, SMARCB1, SMARCD1, SMARCE1, SMO, SND1, SOCS1, SOX2, SPECC1, SPEN, SPOP, SRGAP3, SRSF3, SS18, SS18L1, SSX1, STAG2, STAT3, STAT5B, STAT6, STIL, STK11, STRN, SUZ12, SYK, TAL1, TBX3, TCEA1, TCF12, TCF3, TCF7L2, TCL1A, TENT5C, TET1, TET2, TFE3, TFEB, TFG, TFPT, TFRC, TGFBR2, THRAP3, TLX1, TLX3, TMPRSS2, TNFAIP3, TNFRSF14, TNFRSF17, TOP1, TP53, TPM3, TPM4, TRAF7, TRIM24, TRIM33, TRIP11, TRRAP, TSC1, TSC2, TSHR, TTL, U2AF1, UBR5, USP6, USP8, VHL, VTI1A, WAS, WDCP, WIF1, WRN, WT1, WWTR1, XPA, XPC, XPO1, YWHAE, ZBTB16, ZCCHC8, ZFHX3, ZMYM2, ZNF331, ZNF384, ZNF521, ZRSR2
